Paper: PMC10543967
Gene lists read by software from the paper's tables and supplementary files (Rummagene). Names were converted to human gene symbols, whatever the organism studied; row order is not kept.

Column: epi-23-0331_supplementary_table_s5_suppst5.docx-1-Supplementary_Table_S5B_The_information_of_optimal_50_CpGs_selected_by_SS-RPMM_using_the_model_controlling_for_Hannum_age_acceleration_5
Caption: Supplementary Table S5: The information of optimal CpGs selected by SS-RPMM using the model controlling for Pheno and Hannum age acceleration respectively  Click here for additional data file
Genes (29): ADAMTS7 ARID3A CHAT CHD5 DENND4C DOCK4 EMB GNAL INTS6 KIAA1549L KLK10 LONP2 MAPK14 MCC MYCBPAP MYOM2 NXN PLCL1 PPARGC1A PRKCQ PSMA1 RAB11FIP3 SCAMP5 SERPINA12 SEZ6L2 SPRED2 STARD10 TMEM53 VWCE
